Paper: PMC8353397
Gene lists read by software from the paper's tables and supplementary files (Rummagene). Names were converted to human gene symbols, whatever the organism studied; row order is not kept.

Column: fphar-12-698138.nxml--Gene_symbol
Caption: revealed 27 DEGs. Fifteen genes were upregulated (Table 2), and 12 genes were downregulated (**Table 3**)  Top 12 significantly downregulated genes (treatment vs. control)ALOX5APCYP1B1SNORA62S100A4CX3CR1FCGR2BGAPTP2RY8TGFBR2AKT3CAMK1CSF2RB
Genes (11): CX3CR1 S100A4 CAMK1 TGFBR2 AKT3 ALOX5AP FCGR2B CSF2RB CYP1B1 GAPT P2RY8
